Paper: PMC9057929
Source: Rummagene, which extracts columns of genes from supplementary tables. Genes are given as human symbols even where the study used another organism, and not in the table's order.

Column: main.nxml--Ensembl_Id; main.nxml--Gene_name
Caption: a score based on nucleotide matching or using the canonical Watson-Crick base pairing (see **Table 3**)  Features extracted of the miRNAs sequencesCADM1ARMC8CDK6SYT4CDC34RPS3CDC25ACAPN15HMGA2
Genes (9): PCDH11Y, THOC1, ADCYAP1, USP9Y, NLGN4Y, USP14, COLEC12, TBL1Y, EMILIN2

Column: main.nxml--Gene_Target
Caption: a score based on nucleotide matching or using the canonical Watson-Crick base pairing (see **Table 3**)  Features extracted of the miRNAs sequencesCADM1ARMC8CDK6SYT4CDC34RPS3CDC25ACAPN15HMGA2
Genes (18): CDK6, MYEF2, KLHL15, MECR, HMGA2, ARMC8, MAGED1, PBDC1, COPS8, SYT4, CAPN15, CDC25A, CADM1, TLR4, KRAS, KLK10, RPS3, CDC34

Column: main.nxml--Target_Gene
Caption: a score based on nucleotide matching or using the canonical Watson-Crick base pairing (see **Table 3**)  Features extracted of the miRNAs sequencesCADM1ARMC8CDK6SYT4CDC34RPS3CDC25ACAPN15HMGA2
Genes (9): CAPN15, SYT4, ARMC8, CDC25A, RPS3, HMGA2, CADM1, CDC34, CDK6
